Source: Rummagene, which extracts columns of genes from supplementary tables. Genes are given as human symbols even where the study used another organism, and not in the table's order.

Genes (288): SPI1 TLN1 CD163L1 FLG2 SPEN SF3B1 MEF2A DNAH5 MED12 FAM135B UTRN NCOR1 CBFB GON4L ZFPM2 FAT1 CPLANE1 FAT4 HCFC1 UBR5 ERBB3 CDC42BPA LAMA1 SVEP1 FOXA1 FAT3 DNAH3 LAMA2 MYH8 POLQ COL6A6 AHNAK2 PKHD1 PCDH19 PDE4DIP TASOR2 CASR SMG1 ADCY9 PRKDC SCN7A TENM4 SCN2A ARID2 TG VPS13C MUC4 HECW1 SETD2 SI QSER1 USP36 NBEAL2 MACF1 SYCP2 DYNC1H1 VPS13D RUNX1 ANKRD30A MYH9 F5 ADGRV1 CACNA1F MXRA5 SRRM2 NF1 PREX1 MUC12 ABCA13 MTOR ASXL3 FMN2 MDN1 ADAMTS20 HYDIN DIDO1 KAT6B MUC2 CSMD1 HECW2 RP1 MUC5B MT-CYB MYO5B NR1H2 MYO3A NCOA3 PIK3CA NHS RELN KIF26B CEP350 TEP1 SYNE1 HMCN1 NEXMIF PLXNA4 CSMD3 CSMD2 ATR ICE1 PIK3R1 PHKA2 ITPR1 AKT1 OTOF HECTD4 MYH14 KIAA1210 ARID1B VWF BRCA1 DCHS1 DNAH2 TAF1 BRCA2 MYCBP2 TLR4 COL7A1 AFF2 ERBB4 DSP CNTLN ZNF462 DNAH8 ZDBF2 NBAS SETX USP9X ANK3 RB1 SPTB MYH6 MAP3K4 SCN1A PLCE1 DNAH9 ZFHX3 NUP160 HECTD1 MYH11 ARID1A LRP2 CENPE ATM GRIN2A PCDH15 PCNX2 ADGRG4 GIGYF2 DNAH6 AKAP9 DYNC2H1 SRCAP ADAMTSL1 RPGR TPR MUC17 SCN5A PCLO DMD ANK1 MAP2 TTN USP32 MAP1A FRY FAM186A MUC16 CHD4 CTCF EYS MAP3K1 GATA3 MADD AFDN CASP8 FLNB PTPRD KMT2A RYR1 PREX2 MAP2K4 RYR3 LRP1 LAMA3 UNC5D FLG LAMC1 TP53 PRUNE2 CDH1 TNXB DNAH17 USH2A HEATR1 SDK2 TBX3 SCN10A RIMS2 ASPM AOAH CIT CFH CACNA1E MED23 FAM171A1 DLC1 TEX15 SDK1 CACNA1A PCNT FBN3 TAF1L PTEN CHD6 MYO7A LRBA HERC2 CACNA1C NEB FER1L5 DCHS2 USP34 LYST ATP10B SCN3A LAMB4 RYR2 TENM1 MGAM PDZD2 SHROOM4 ANKRD12 DST MGA ERBB2 NCOR2 PTPRB DNAH10 NBPF10 AK9 UBR4 AHNAK PCSK5 DNAH7 CMYA5 FAM47C HUWE1 COL6A3 DOCK11 CUBN ATN1 GOLGB1 CCDC66 ZFHX4 POLE BIRC6 DSPP NOTCH4 PRRC2B RBMX NBPF1 WDFY3 SPHKAP FBN1 DCC STAB2 OBSCN BLTP1 XIRP2 BRWD3 APOB NAV3 SPTA1 PKD1L1 MYO9A FCGBP KMT2C HRNR ZNF384 SYNE2 PKHD1L1 HERC1 DNAH11 CACNA1B COL12A1 LRP1B
Column: NIHMS525199-supplement-3.xlsx-Supplementary_Table_6-Supplementary_Table_6_Breast_cancer_known_druggability_by_patient; NIHMS525199-supplement-2.xlsx-Supplementarty_Table_5-Supplementary_Table_5_Breast_cancer_druggable_candidates
Caption: DGIdb integrates data from 13 primary sources (**Supplementary Table 1**)

Paper: PMC3851581
